Paper: PMC6685408
Source: Rummagene, which extracts columns of genes from supplementary tables. Genes are given as human symbols even where the study used another organism, and not in the table's order.

Column: Table_7.XLSX-Supplementary_Table-Unnamed_1
Caption: (lightsteelblue1, tan, violet, lightcyan) were found to have association with N stage (Figure 4C, **Supplementary Table 7**)  Click here for additional data file
Genes (627): A2ML1, ABAT, ABCA12, ABHD17C, ABI1, ABLIM1, ACAA1, ACAP3, ACOX3, ADAMTSL4, ADAP2, ADM, ADNP, AEBP2, AFF1, AFMID, AGO1, AGPAT5, AHR, AKIRIN2, ALDH1A3, ALDH3B2, ALOX12B, ALOX15B, ALS2CL, ANKRD10, ANKRD13A, ANKRD22, ANKRD9, ANO9, ANXA1, ANXA11, ANXA2, ANXA7, AP1G1, APOBEC3A, APOL1, APOL2, AQP3, AQR, ARAP2, ARC, ARFGEF2, ARHGAP23, ARHGAP32, ARHGEF10L, ARHGEF3, ARID1A, ARL4D, ARL5B, ARLN, ARPIN, ASCC3, ASPG, ASPRV1, ATE1, ATF3, ATOSA, ATP13A4, ATP2A2, ATP6V0A1, ATP6V0C, ATP6V0D1, ATXN7L3, AVL9, B3GNT8, BACH1, BAIAP2, BCAS1, BCL3, BDH1, BICDL2, BNIPL, BOK, C1QTNF12, C1orf116, C1orf74, C6orf132, CADM4, CALML5, CAPN14, CAPNS2, CASP1, CCDC120, CCDC186, CCDC88B, CD177, CDC50A, CDC50B, CDH1, CDH16, CDK10, CDK5R1, CDKN2B, CDR2L, CEACAM1, CEACAM19, CEACAM5, CEACAM6, CEACAM7, CEBPD, CELSR3, CEMIP, CENPT, CERS3, CES2, CGN, CHD9, CHP1, CLCA4, CLIC3, CLIP1, CLK3, CLOCK, CNFN, CNOT1, CNOT11, COA3, COMP, COMTD1, CPA3, CPEB4, CPED1, CPNE3, CPPED1, CRCT1, CROT, CRYBG2, CRYBG3, CSF3R, CSK, CST6, CSTA, CSTB, CTNND1, CTR9, CTSC, CUL3, CXCL1, CXCL17, CXCL6, CYB5A, CYB5R2, CYP4F22, CYSRT1, CYTH2, DAPP1, DCUN1D3, DDIT4, DDX39B, DEDD2, DEFB1, DENND2C, DEPTOR, DHCR24, DHRS9, DIDO1, DMKN, DNAJB1, DNAJC5, DOP1B, DPP4, DPYD, DSC1, DUOX1, DUOX2, DUOXA1, DUOXA2, DUSP1, DUSP16, DUSP2, DYNLL1, ECM1, EEA1, EGR1, EGR2, EHD3, EIF4A2, EIF4G2, EIF5B, ELOVL6, EMP1, ENGASE, EPB41L1, EPHA2, EPN3, EPPK1, EPS8L1, EPS8L2, ERBB3, ERC1, ERO1A, ERP44, ESRP1, ESRP2, EVPL, EXOC7, FA2H, FAAP100, FABP5, FAM135A, FAM162A, FAM222B, FAM25A, FARP2, FBRS, FBXL19, FBXL5, FBXL6, FDXR, FGF12, FHIP1A, FIBCD1, FILIP1, FLG, FOS, FRK, FUT2, FUT6, FZD5, GALNT3, GALNT5, GAN, GBF1, GCNT3, GFOD2, GGT6, GID8, GIGYF2, GLTP, GM2A, GNAL, GNE, GOT2, GPR157, GPR15LG, GRAMD1A, GRB2, GRHL1, GRHL3, GRIN2D, GSDMA, GSDMC, H1-2, H2AC6, H2BC12, H2BC21, H2BC5, HCAR2, HDAC5, HERC2, HES1, HES2, HEXIM1, HIF1A, HIF1AN, HIPK1, HOOK1, HOPX, HSPA1A, HSPA1B, HSPA4L, HSPA6, HSPB1, HSPB8, HYAL1, IBTK, IER2, IER5, IFNAR1, IFNGR2, IGFL2, IKZF2, IL18, IL1RN, IL36G, IL36RN, IRAG2, ITGB8, ITIH5, ITM2B, ITPKC, ITSN2, IVL, JOSD2, JUN, JUND, JUP, KAT2A, KATNB1, KAZN, KCNK7, KCTD3, KIF3C, KIFC2, KLK10, KLK11, KLK13, KLK14, KLK6, KLK7, KLK8, KRT10, KRT16, KRT17, KRT24, KRT4, KRT6B, KRT6C, KRT80, KRTDAP, LAD1, LBH, LCN2, LCOR, LETM1, LGR4, LMO7, LPAR5, LPCAT3, LPCAT4, LRATD2, LRG1, LRRC8B, LTA4H, LYN, LYNX1, LYPD2, LYPD3, LYPD5, LYPLA1, MACC1, MAL2, MALL, MAN1A2, MAP3K5, MAP3K9, MARK2, MASP1, MAST4, MBD1, METRNL, MFSD6, MPST, MPZL2, MPZL3, MREG, MSLN, MSMO1, MTHFR, MTMR4, MUC1, MUC16, MUC20, MUC21, MUC4, MVD, MVK, MXD1, MYO1E, MYO5B, MYO6, MYO9A, NABP1, NAPA, NAPRT, NBEAL2, NBN, NCDN, NCOA6, NDEL1, NEBL, NELFCD, NHERF1, NIBAN2, NIPAL2, NLRP7, NLRX1, NOC4L, NOD2, NOL3, NPEPPS, NR2F6, NSF, NT5C2, NUAK2, NUMBL, NUP58, NUPR1, NUS1, NXF1, OBSL1, OSBPL2, P2RY2, PADI1, PAQR5, PARP10, PARP6, PCDH1, PDCD4, PDS5A, PDXDC1, PDZK1IP1, PEX6, PGLYRP4, PGM2, PHLDB3, PI3, PIK3C2B, PITPNC1, PITX1, PKN2, PLA2G4E, PLBD1, PLCD3, PLCH2, PLCXD1, PLEKHA7, PLEKHG5, PLEKHG6, PLEKHH3, PLS1, PLXNA2, PPFIA3, PPL, PPP1R15A, PRDM1, PREP, PRKCH, PRMT2IP, PRPSAP1, PRSS22, PRSS27, PSCA, PSD4, PSME3IP1, PTPN13, PTPRH, PUM1, PURB, QSOX1, RAB10, RAB11A, RAB11FIP1, RAB25, RAB27B, RAB2A, RAB5B, RAF1, RALGAPB, RASAL1, RASGRP1, RBL2, RBM12, RBM42, RBM47, RBMXL1, RDH13, REEP6, RELCH, RESF1, RGL2, RGS16, RGS2, RHCG, RHOG, RHOV, RIMOC1, RNASE7, RPRD1B, RPS6KB1, RREB1, S100A10, S100A11, S100A12, S100A14, S100A16, S100A6, S100A7, S100A7A, S100A8, S100A9, SACK1C, SACK1D, SASH1, SBSN, SCAMP2, SCEL, SDC1, SDCBP2, SDR16C5, SDR9C7, SEC14L1, SEC24A, SEC24C, SEC61G, SERPINB1, SERPINB11, SERPINB3, SERPINB4, SERPINB5, SERPINB6, SERPINB7, SERPINB8, SERPINI1, SERTAD2, SGK1, SGPP2, SH3BGRL2, SHOC2, SIRT7, SLC11A2, SLC12A6, SLC16A9, SLC18B1, SLC26A9, SLC27A4, SLC35D1, SLC52A3, SLC61A1, SLC6A14, SLC6A9, SLC8B1, SLC9A8, SLK, SLURP1, SMAGP, SMC6, SMIM14, SOD2, SON, SORD, SPATA20, SPINK5, SPINK7, SPINT1, SPPL3, SPRING1, SPRR1A, SPRR1B, SPRR2G, SPRR3, SQOR, ST6GALNAC1, STAU1, STMP1, STX4, SUCLA2, SULT2B1, SYNGR2, SYT8, SYTL1, TACC2, TACSTD2, TBC1D8, TCEA1, TET2, TGFA, TGM1, THEM6, TIAM1, TJP1, TM7SF2, TMC6, TMC8, TMEM147, TMEM184A, TMEM33, TMEM45A, TMEM45B, TMEM50B, TMEM79, TMPRSS11A, TMPRSS11E, TMPRSS4, TNFRSF25, TNNT2, TOP1, TP53INP2, TPCN1, TRADD, TRAK1, TRIM29, TRIM33, TRIM44, TRNP1, TRPS1, TSPAN1, TTC9, TYMP, UBC, UBE3A, UNC13D, URB1, USF2, USO1, USP12, USP32, USP7, UXS1, VAMP5, VAMP8, VMP1, VNN1, VPS13D, VPS26A, VPS37B, VSIR, WDR45B, WFDC12, WFDC5, WSB1, WWC1, WWP2, YOD1, ZBTB7A, ZC3H12A, ZCCHC14, ZDHHC13, ZDHHC5, ZFP36, ZMYM4, ZNF185, ZNF750, ZNF770, ZNRF1, ZSWIM4

Column: Table_10.XLSX-gene_Low_High-Supplementary_Table_10_Differentially_expressed_genes_High-age_group_compared_with_low-age_group_FC_fold_change_CPM_count-per-million_FDR_false_discovery_rate
Caption: group, medium-age group and high-age group, as well as low-age group and high-age group (**Supplementary Table 10**)  Click here for additional data file
Genes (218): AADAC, ABCC2, ABCG4, ADCY5, ADCY8, ADCYAP1R1, AEBP2, AICDA, AIRE, ALOX15, AMZ1, ANKRD34C, ASCL4, ATP2B2, BIRC2, C1QTNF2, C1QTNF3, CALN1, CASKIN1, CASR, CATSPER3, CCL20, CD177, CDH7, CELSR3, CEP126, CFAP300, CGB3, CGB5, CHST4, CLC, CLDN20, CNR1, CNTN2, CNTN5, COA6, COL19A1, COL22A1, COL4A4, COLEC10, CPLX2, CR2, CRYM, CSN3, CTAG2, CTNNA2, CX3CR1, CYP27A1, CYP3A5, DDC, DDX25, DIRAS2, DLEC1, DSC1, DSCAML1, DYNLT5, EGFLAM, ELAPOR2, EPHA5, EPS8L3, ERV3-1, FABP4, FAM216B, FAM81A, FBLN7, FCRL4, FEZF2, FGF13, FGF19, FLG2, FSTL5, G6PD, GABRG2, GAD2, GDAP1L1, GDF6, GFAP, GFRA1, GPC3, GPR45, GSTM3, GSTM5, GUCA1C, H2AC21, HRNR, IGSF11, IL19, INSL6, INSM1, IQCM, JAKMIP2, KCNB2, KCNQ2, KCNS1, KEL, KLK2, KLK3, KRT1, KRT3, KRT36, KRT37, KRT7, LCE5A, LEP, LGALS4, LGI2, LIX1, LPA, LRRC55, MAGEB10, MAGEC2, MAP2, MAPK10, MCHR2, ME1, MGAM, MGAT3, MOBP, MOXD1, MROH9, MTNR1A, MYLK2, NEFH, NEUROD2, NKAIN4, NMUR2, NNAT, NOBOX, NOG, NOL4, NOS1, NOS2, NPFFR2, NPHS2, NPSR1, NR3C2, NTNG1, ODAPH, OPCML, OPN4, OR1N2, OR51E2, P2RX2, PAGE2, PAGE5, PANX2, PAPPA2, PARM1, PASD1, PAX1, PAX5, PCDHA11, PCDHGA7, PEX5L, PKHD1, PLA2G1B, PLA2G4A, PLA2G4D, PLAAT2, PLAAT5, POLR2J3, POU3F2, POU3F4, PRB2, PRR20G, PRR9, PRRG3, PRSS33, PSG5, PTHLH, REG1A, RERG, RGS8, RND2, SEMA3A, SERPINI1, SH3GL2, SHH, SLC1A3, SLC22A2, SLC35G5, SLC4A10, SLC5A11, SLC9A4, SLITRK1, SOX8, SP8, SPOCK3, SPRR4, SPSB4, SSTR2, STRA6, SV2B, SYT14, TAFA4, TAGLN3, TBR1, TCF19, TCHH, TCIM, TDRD15, TEX35, TFPI2, TGM6, TKTL1, TLX1, TMEM202, TMEM72, TNFSF15, TREML1, UGT2B4, VIL1, VSTM2L, WIF1, WSCD1, XKR4, YPEL1, ZNRF1

Column: Table_9.XLSX-Pearson_correlation_analysis-Unnamed_1
Caption: 0.028 and ZNRF1 (Cor = −0.330, P = 0.035) were negatively correlated with hsa-miR-499a (**Supplementary Table 9**)  Click here for additional data file
Genes (256): ABCC2, ABRA, ACSS3, ACTN2, ADAD1, ADAMTS12, ADAMTS18, ADAMTS19, ADCY8, AEBP2, AGT, AKR1C4, ALPI, AMBN, APOA4, APOBEC2, APOD, APOH, ARHGDIG, ART1, ATP1A2, AURKC, AXIN2, B3GALT2, BAMBI, BARX2, BMP4, BMP5, BMX, BRINP2, C14orf180, CA3, CA4, CABP1, CACNA1E, CACNA1S, CADPS, CASQ1, CAVIN2, CDO1, CELF3, CFAP61, CGA, CHGB, CKM, CKMT2, CNDP1, CORIN, COX8C, CPA2, CRIPTO, CST1, CST4, CST5, CTNNA2, DBX1, DCAF4L1, DCDC2, DDIT4L, DDX25, DEFA5, DEFA6, DLK1, DNAJC5G, DOK6, DPEP3, DPYSL5, DUSP26, EFHD1, ENO3, EPHX3, ERBB2, ERBB4, FAM228A, FAM9B, FAM9C, FBN2, FBXO40, FBXW10, FEZF2, FGF14, FGF19, FGF20, FGF4, FOXA2, FREM2, FRG2C, FUT9, GAD2, GALNT8, GALR2, GDF10, GDPD4, GNAT1, GRM8, GSX1, HHIPL2, HHLA2, HOXB8, HPD, HRC, HSPB7, IGFALS, IGFBP1, IL1RAPL2, ITIH5, JPH3, KBTBD12, KCNH2, KCNH6, KLHL14, KLK3, KLK4, KRT28, KRT39, KRTAP3-2, LCN15, LDHAL6A, LIPC, LRRC2, LRRC55, LRRTM1, LY6G6D, LY6H, LYZL2, MAEL, MAGEB1, MANSC4, MAP1A, MAP1B, MATN3, MDGA2, MGARP, MGP, MICU3, MT4, MUC6, MYADML2, MYH7B, MYL3, MYLK3, MYOM1, MYOT, MYOZ2, NEB, NEFH, NKD1, NMUR2, NOTUM, NOX3, NPFFR2, NPTX1, NR0B1, NR0B2, NRG3, NRSN1, NSG2, NXPH3, OBP2B, OLFM3, OR1N1, OSGIN1, OSTN, OTOP1, OTOR, PAH, PCDHA3, PCSK1N, PDE5A, PI16, PIANP, PIRT, PLA2G2A, PLAC9, PPP1R27, PPP1R3A, PRG4, PRKN, PROX1, PRSS38, PRSS56, PSCA, PTCHD4, PTGR1, PTH, PVALB, PYGM, QPCT, RBM24, REDIC1, RFPL4B, RGS11, RGS4, RIIAD1, RPL10L, RTL1, RXFP1, S100A1, SAMD11, SCG2, SCGB1D2, SCN3A, SCN4A, SERP2, SERPINC1, SEZ6L, SGCG, SH3GL2, SHANK1, SHH, SIM1, SLC18A1, SLC1A2, SLC22A11, SLC30A3, SLC35G1, SLC38A11, SLC4A8, SLC5A5, SMPX, SMTNL2, SOX14, SP5, SPANXC, SPIN2A, SRARP, STXBP5L, SYNDIG1, TAC1, TAC3, TAFA1, TBX4, TEX29, THPO, TMC5, TMEFF2, TMOD1, TNNI1, TRDN, TRH, TRIM48, TRIM49, TRIM49B, TRIM49C, TRPM3, TSPYL6, TTN, TXNRD1, UCN3, VTN, XAGE2, XIRP2, ZDHHC22, ZNF385B, ZNF560, ZNRF1
